Paper: PMC4127448
Source: Rummagene, which extracts columns of genes from supplementary tables. Genes are given as human symbols even where the study used another organism, and not in the table's order.

Column: v1.xml-Table_1-Gene
Genes (7): C1QBP CD55 CPT2 FCGR2A IFITM3 RPAIN TLR3
